Paper: PMC7243913
Source: Rummagene, which extracts columns of genes from supplementary tables. Genes are given as human symbols even where the study used another organism, and not in the table's order.

Column: Table_2.docx-0-ABCA2
Caption: List of 787 validated target genes of miR-19b-1  Click here for additional data file
Genes (783): FNDC3A, PSG4, DNMT1, SPART, TMEM9B, TCN2, SON, BPNT2, SLC35D1, PTCD2, PHLDA3, TRIM37, DMXL2, BTBD10, RRAGD, SEL1L3, RRAS2, LZIC, PRKN, NF1, CD38, VPS26C, ZNF644, CACNB2, PTPRB, KLHL15, DCP2, MAP7, CHEK1, MYBL2, TNFRSF12A, USP34, PURG, ZNF107, PLXNC1, DGKH, TMEM59, ABCG8, OTUD7B, RAB8B, AP3S2, WAC, CEP55, ZNF772, IMPDH1, PPP1R15B, RAB18, ANKRD50, PTPN4, ATPAF1, MECP2, MTMR6, ZNF367, SEL1L, DICER1, CERK, SOX4, PGPEP1, RAPGEF2, ZNF526, ATXN7, NICN1, BZW1, GMEB2, HECW2, SLC7A11, ARC, INO80, DENND6A, KATNAL1, CEMIP2, MREG, PSAP, ZNF154, ZNF138, ANGEL2, KLHL11, GPAM, BACE1, SF3A1, FANCF, RPF2, CPD, PSMD9, MACIR, STOX2, TCF4, SEMA4C, KLF10, ZNF507, LPGAT1, RPL30, SAMD8, CASP8, USP37, RNF216, TFB1M, ZNF544, SEPHS2, ZMAT3, DSN1, BCL7B, DDX3Y, ARID4B, CDK19, ZFAND1, ALAD, RPA2, GTF2E2, ARL6IP1, SIVA1, NPTN, VPS37B, IGF2BP1, PRRG4, B4GALT1, RNF111, ADIPOR2, ENPP5, ACTB, CPPED1, SEMA6B, MAVS, SMYD2, EPC1, DIP2A, RNF41, RDH11, ZBTB7B, HOMER1, CBX5, KHDC4, MYC, EDEM1, RELCH, RNASE1, AGO1, ESRRB, GDNF, MRPL17, CAMSAP1, RASSF8, HIPK1, CASP10, WASL, ABHD5, CAPRIN2, AGO3, NUS1, TBC1D13, TMOD3, FOXQ1, LMLN, FAM13B, ELOVL5, BTG1, ALG1, KLF13, SEC63, CD46, ESR1, C11orf96, E2F8, ARMC8, EXOC7, ATXN7L1, BAMBI, HOXC8, ZNF417, CALM2, STK38, MAPK6, C6orf132, ATP6V0E1, WNK1, RNF167, CLOCK, SLMAP, TMEM64, PSMG2, NIPA1, CD2AP, SBNO1, RPLP0, MAP3K1, FBXO28, ETS1, SNAP25, RAP1A, CMBL, MTCL2, MED28, DDX6, MCC, PIK3R3, SGK1, MAPRE3, OTUD4, CCNL1, EPN2, SRSF7, MAPK1, ESR2, ELOVL4, RAPGEF6, ATG5, UBE2D3, HIPK3, RHOBTB3, ZFYVE9, CYP2U1, HNRNPA1, WDFY2, SYBU, USP13, YY1, CAB39, ARHGAP1, KPNA6, DCAF8, FYCO1, CAMSAP2, RBBP8, RAB5B, ANKIB1, DCUN1D3, TGFB1, ARHGAP12, DEGS1, SHCBP1, TNFAIP3, ACVR1, ZNF99, RASSF5, TSC22D3, CREB1, STXBP4, TMEM107, TP53INP1, TNFRSF1B, DUT, HPRT1, PIWIL4, MIMS1, TBC1D25, STEAP2, CNOT4, ZNF217, STX12, XYLT2, WDR26, EIF4A2, WDR1, BRD9, TGIF1, MTHFD1, WEE1, KAT2A, ZNF620, FZD6, RBM20, ZNF567, ZDHHC6, BTBD3, CCNA2, MPRIP, HABP4, AFTPH, PFN2, TGFBR2, CLIC4, HMGA2, CNOT6, TGOLN2, SLC9A1, ZBTB47, SOCS4, QKI, COX10, RAN, ARHGAP11A, PALLD, NDFIP1, NOM1, POLI, ATMIN, MEF2A, ATM, BEND3, XIAP, COQ10B, HDAC4, ATXN1, FBLIM1, C2orf42, UBE2A, NKAPD1, COG6, HBP1, AMMECR1L, NDRG1, CCDC39, NDUFB2, SMAD5, SLC46A1, KITLG, CLIP1, SEC61A1, SESTD1, ODF4, SLC25A12, KMT5B, NCKAP5, KLHL42, BTBD7, H4C15, GPR137B, CENPN, RBM25, MBNL2, SMOC1, AZIN1, GTF2H5, ZNF384, RAB1A, THOP1, NRBF2, FAM161B, MOB1B, IER3IP1, LTN1, ZDHHC7, NFIB, BMP3, BRWD1, DNAJA2, CASZ1, ZIC5, SMARCA2, RNF44, PRKAA1, RAPGEF4, HARS1, KCTD20, SOX6, CREB3L2, CHERP, OCRL, ARHGEF26, HNRNPF, PHF13, MTX3, MID1IP1, TXLNG, ATP6V1B2, PLEKHF2, USP8, GPATCH8, CBY1, CC2D1A, BTN2A2, TNFAIP6, PTEN, SEC23B, SWT1, HOXA5, NACC1, PAICS, MFF, ELMOD2, THBS1, PGM2L1, TLR2, TMBIM6, FBXO48, PDE4A, PPP6R1, TOM1L2, ZNF711, TNKS, RAP2C, BAHD1, HNRNPUL1, SNX17, SF3B3, ANKRD52, GET3, NUP54, ADSS2, NR3C2, ZBTB4, ZNF800, KLHL3, SKIL, NFATC2IP, RASA1, HNRNPR, LDLR, CEP350, UBN2, SGTB, ADGRL2, WBP1L, HNRNPU, NUTF2, GRK4, DCAF7, MBD4, GID4, SNX5, GIGYF1, DMD, TRAK2, PRKACB, ERCC4, ZNF721, NUFIP2, SCD, KLHL21, NRBP1, SPTSSA, TNIP1, ZMYND11, TAF4, MIGA2, ST13, CYP19A1, CGAS, MRTFB, SLC38A2, DCC, NR4A3, YIPF6, STX6, RCOR1, REEP3, PABPC4L, CCSER2, SOCS7, ELL2, CGN, MIGA1, TBC1D4, FRS2, CUL5, CXCR6, SERBP1, FAS, NR3C1, FOXP1, MTRR, MYCN, WNT10A, ALKBH6, MACF1, MAP3K14, C5orf24, CA13, PIGS, FOS, TMEM106B, MYLIP, PPARA, FKBP15, WDR45B, SLC12A7, BLCAP, TENT2, TNFRSF11A, NCOA3, MEF2D, FYRD1, ZSCAN2, CCAR2, ZDHHC18, TNRC6B, FBXO8, MRPL19, MBNL1, DSTYK, SLC6A8, EFR3A, CIT, OTUD1, SMG1, KIF13A, MB21D2, GAK, TMTC1, EPS15, SBF2, HMGCS1, FGFR2, CCDC137, PXYLP1, PPP6R2, ZNF134, SH3KBP1, DERL1, BCL7A, BCL3, STK4, SACK1G, DEPDC1, MCRIP2, CAMTA1, KDR, ABHD14B, PKP1, RLIM, DDX3X, WDR20, SIRPB2, EIF3L, VPS37A, HADHB, G3BP2, CORO1C, LRP8, PTP4A1, ZCCHC14, IKZF1, MFSD6, RHEBL1, ZBTB18, TRIM2, GMFB, RAB2B, EIF4E2, HMGXB4, MRPL32, CLVS2, PPTC7, DEF8, ZNF521, CCND2, CHD9, TES, TRPC3, WDR33, SOCS1, ARRDC3, TPGS2, VPS4B, FAT3, RGL2, PALM2AKAP2, CERCAM, SPTY2D1, IDNK, EGLN3, PTPRG, ZFAND5, SLC9A6, CASQ1, RAB14, ZNF28, PRICKLE2, RNF11, MXD1, UBL3, HIF1AN, CSNK1G1, GIT2, ACBD5, PDRG1, AFF1, CALM1, GGCX, MBNL3, RASSF2, SLC38A7, PHAF1, ZNF680, SPATA2, MAP2K3, MED12L, GRB10, RAP1B, SMAD4, BCAS2, WNK3, SLC48A1, EDN1, PGK1, PRUNE2, DLG5, DHX40, TRIM59, PFN1, SECISBP2L, ALG2, TNRC6A, RGL1, SRPX2, CREBL2, CFL2, GINS1, TNPO2, RHOB, KIF3A, SLC27A1, RNF145, ITPR1, SMCR8, YTHDF1, SGSM3, REM1, MLEC, BRWD3, ARL8A, MMAB, RAB21, CCDC80, KLHDC2, HEG1, DAD1, GDPD1, S1PR2, SACK1D, SLC4A7, RACGAP1, ARAP2, TRIM33, ETV3, ARHGEF28, SLC37A1, PCDH10, TNFRSF10B, POGZ, ATP6V1C1, ARFGEF1, TMEM138, CNOT7, GCM1, KAT2B, SLC30A7, RORA, BCL2L11, TMEM45A, DYNLL2, MOB3B, KICS2, SESN3, ANKRD10, GFPT1, RASSF1, SLC44A1, NCBP2, ATF2, RBM38, KCNJ2, CEP170, ATG2B, ITGB8, CCND1, EEIG1, MTMR12, H4C14, SERINC3, ARID1A, ANKRD12, RIMOC1, P2RY1, MPHOSPH9, ZNF846, NDEL1, CREBRF, MYO10, GRK3, KCTD10, ESYT1, GSKIP, HHEX, STX16, CTR9, MAP3K9, NACC2, GATAD2B, SATB1, GFOD1, CD164, ROR1, MAPK14, PATL1, YTHDC1, MMGT1, EOGT, DAAM2, JARID2, ITGA2, ATG16L1, VAMP1, PDE4D, MAP3K3, MLLT10, GNPTAB, SUZ12, ZMYM2, LRIG3, TMEM117, ABHD17C, MBOAT7, CBX1, TENT5C, ENPP4, ABCC12, HIC1, DYNC1LI2, FRMD6, MED21, AGPAT5, MBD3, PRR14L, ESD, ACSL4, TP53, MALT1, LIN9, PNRC1, WBP4, LCLAT1, ZBED11, ZFYVE26, MIER1, CEP43, CBX7, AP3B1, KLF7, ZER1, FBXO10, SIX4, MOSPD2, CCNT2, TTC9C, MDM4, EHD1, KLHL20, AP2B1, SDE2, ZNF799, ARPIN-AP3S2, SAMD1, PPP2R5E, MSMO1, PAFAH1B2, LBR, WBP2, SLAIN1, EVI5L, BMPR2, RAF1, DNAH8, ARPP19, ZFP14, ZFHX4, PDZD11, SNAPIN, GRSF1, TENT5A, CHEK2, NFIA, ATG14, STAT5B, ZNF366, BTF3L4, RAB34, SFTPA1, FXR1, SLC39A9, RPS4Y1, WNT7B, DBN1, AHDC1, SOCS3, FN3KRP, VAMP3, JAZF1, LONRF1, NAPB, ADRM1, PLAU, PTBP2

Column: fpsyt-11-00389.nxml--Gene
Caption: is associated with the gene expression regulation of pivotal genes involved in these pathways (**Table 1**)  Schizophrenia TWAS association of the analysed inflammatory and neurodevelopmental genes in blood and brain tissuesSLC25A12TNIP1MAP3K9DUTP6STK4SNX27FASRPA2LRP8
Genes (8): SNX27, RPA2, STK4, MAP3K9, TNIP1, LRP8, SLC25A12, FAS

Column: Table_1.docx-0-ABCA1
Caption: genes for miR-19b-1, and a list of 780 validated target genes for miR-19b-2 (see **Supplementary Tables 1**)  List of 631 validated target genes of miR-19a  Click here for additional data file
Genes (628): NACC2, MBNL3, PURG, SHCBP1, SEL1L, KHDC4, ERBB4, GMFB, ADIPOR2, SACK1D, PRRG4, KLHL11, C5orf24, DYNC1LI2, ACTB, LIN9, ARHGAP1, ITGA2, SPART, PDRG1, RHOB, HDAC4, MEF2A, STK4, FOXQ1, ALG2, DCC, ZNF680, RORA, PLAU, RNF11, RAB21, SDE2, CREB3L2, CALM2, BCL3, DHX40, EXOC7, RAN, SMOC1, MID1IP1, MTF2, COQ10B, NPEPL1, BCL2L11, CORO1C, ZDHHC7, FBXO48, MIMS1, ZNF544, MYCN, GATAD2B, DSN1, CD22, CCNA2, EIF4A2, QKI, SRPX2, DMXL2, FRMD6, AZIN1, PABPC4L, RNF167, PHF13, NR4A3, RAPGEF4, PPTC7, GGCX, MAPK6, GET3, OTUD1, PSAP, MALT1, ARHGAP12, HIPK3, CMBL, CHD9, VPS37A, AKT1, USP13, SKIL, RCOR1, GRK3, FOS, BMP3, KATNAL1, CCNL1, FKBP15, KDELR2, MED12L, ATXN1, RIMOC1, SATB1, MBNL1, SLC48A1, SOCS3, SIVA1, PRICKLE2, WBP2, SLC9A6, RAF1, CBX5, RELCH, SNX17, PLXNC1, RNF44, PTPRG, GAK, FBXO8, ACSL4, CCSER2, MAP3K14, TXLNG, ZBTB47, LMLN, FRS2, DENND6A, RHOBTB3, ELMOD2, RNF4, TNPO2, TENT5C, SNAP25, RPS6KA5, CCDC39, PNRC1, IKZF1, ZBTB4, BZW1, MOB3B, SPTSSA, CEP350, EHD1, ETV3, CD38, YY1, NPTN, DMD, AFTPH, MBNL2, PKP1, PRKN, RRAGD, TLR2, YTHDF1, TMBIM6, ANKIB1, DCUN1D3, CACNB2, ETS1, NUFIP2, RBM25, PHLDA3, TAF4, CLOCK, EVI5L, FANCF, GID4, ARMC8, TRAK2, MAVS, TGFBR2, NDRG1, SMAD5, GIT2, COX10, ZNF138, CBX1, ZNF799, UBN2, UBE2A, GFPT1, PFN2, ELOVL5, TGIF1, RAPGEF6, CEP170, OCRL, EIF4E2, NUS1, DDX3Y, TMOD3, ATP6V1B2, GRSF1, GPAM, PTPRB, BLCAP, LDLR, TMEM138, SERBP1, FAM13B, ZFAND5, DIP2A, ZNF772, BMPR2, KIF3A, RAB2B, HBP1, LCLAT1, DDX3X, DUT, BTG1, PGK1, AGO3, KLHL20, DEF8, PRKAA1, ZFAND1, ERCC4, ANKRD50, NICN1, ARPP19, SECISBP2L, ACBD5, CYP2U1, MECP2, SBNO1, INO80, MAP2K3, GPR137B, WASL, ZMAT3, NUP54, MCRIP2, DAD1, UBE2D3, TMEM9B, MXD1, TP53, MED21, PTCD2, PRMT5, CLIP1, MIGA2, SNX5, PPP1R15B, ABHD5, SOX4, JARID2, IDNK, CCND1, ZSCAN2, IGF2BP1, CNOT6, WNK3, BRWD3, WDR1, NFATC2IP, STK38, AGPAT5, PDE4A, EDN1, TNFRSF1B, TGOLN2, CEP43, MAP3K9, KCTD10, SERINC3, BRWD1, ZBTB7B, BPNT2, BCL7B, ESYT1, SH3KBP1, TMEM64, AFF1, HOXA5, MYC, ANGEL2, PAFAH1B2, VAMP3, P2RY1, RAB5B, CCNT2, SEPHS2, SLC25A12, ZNF620, AP3S2, RASSF2, AMMECR1L, ADSS2, TNFAIP3, ZNF134, USP8, ESD, MAPK1, NRBP1, DGKH, GRK6, HMGA2, CIT, DICER1, H4C14, DCAF7, PPP6R1, ZFYVE9, ATG2B, SACK1G, BCL7A, GDNF, KLHL42, TMEM106B, EFR3A, TFB1M, RASA1, MTMR12, CD164, RNF216, SLC27A1, WDFY3, MOB1B, CHEK1, SLC38A2, ZNF721, ZFP14, TF, SOX6, ARC, PSMG2, SLC46A1, SCD, MPRIP, COG6, PGM2L1, CAMSAP2, AP3B1, TENT2, ATXN7, PRUNE2, SMARCA2, ZNF366, STX6, RAP2C, REEP3, GDPD1, SLC30A7, FNDC3A, RBM38, ARAP2, MIGA1, HPRT1, BCAS2, TCN2, CLVS2, STAT5B, ARHGEF26, GTF2H5, TNIP1, CXCR6, PTEN, PPARA, DEPDC1, ZNF367, RGL1, ZIC5, KIF13A, DLG5, CCDC137, PALM2AKAP2, ESR1, RPF2, PFN1, MLLT10, SBF2, MMGT1, STOX2, RASSF5, KLHL15, RBBP8, RBM20, EPS15, FXR1, FZD6, CGAS, ZFYVE26, ATPAF1, OTUD4, FBLIM1, CFAP43, RAB34, STX12, UBL3, LZIC, ZNF217, THBS1, MAP3K3, WDR26, RAB14, ARFGEF1, GIGYF1, RPS4Y1, ZNF154, PRR14L, BTBD7, BTF3L4, XIAP, RAPGEF2, ARID1A, NIPA1, ADRM1, G3BP2, PPP2R5E, ANKRD12, SMAD4, TMEM59, B4GALT1, USP37, CAMSAP1, KIT, HNRNPU, NAPB, TNFRSF11A, SAMD8, FN3KRP, NACC1, BRD9, ARIH2, SF3B3, CLIC4, ESR2, BAMBI, RNF111, TNFAIP6, KAT2B, DNMT1, SGK1, NKAPD1, RAB1A, POGZ, POLI, AGO1, KLF7, SOCS1, SFTPA1, CNOT7, ENPP4, PLEKHF2, ARL8A, PAICS, TMTC1, S1PR2, DCP2, WNT7B, VPS37B, TNRC6A, MACF1, WDR20, VAMP1, ITPR1, HECW2, ALG1, DPYSL2, STX16, CEP55, PIK3R3, RAB18, ZNF107, TNFRSF12A, WNK1, IMPDH1, MTMR6, CALM1, JAZF1, PGPEP1, TNFRSF10B, SLC6A8, ZBED11, CEMIP2, SPATA2, KPNA6, SUZ12, SLC37A1, EOGT, ATG16L1, PATL1, KCNJ2, SLC9A1, MIER1, EPN2, HOMER1, ELL2, MFF, FAS, KLHDC2, ATP6V0E1, ZNF526, GTF2E2, DDX6, KLF13, ENPP5, ZNF846, CERK, SEC63, TNRC6B, SEMA4C, C6orf132, TMEM117, MBD4, FYCO1, ABHD14B, RAP1A, G6PC1, CREBRF, SLC7A11, KLHL3, RGL2, FOXP1, RRAS2, ATG14, NRBF2, PTBP2, H4C15, SLC39A9, MAP3K1, CAMTA1, CFL2, CC2D1A, CHERP, NF1, MSMO1, PIGS, GPATCH8, TMEM87A, VPS26C, ATG5, NFIB, CHEK2, TNF, STXBP4, NR4A2, HNRNPF, DBN1, HNRNPR, MACIR, PHLPP1, FBXO10, WNT10A, YIPF6, NFIA, RAP1B, CUL5, MTX3, NOM1, PRKACB, HIC1, HMGXB4, EEIG1, RAB8B, VPS4B, PRRC2C, MLEC, AHDC1, MBD3, ZNF384, FAM161B, CASZ1, MB21D2, SEC61A1, ZNF800, MAPK14, SESN3, RLIM, DSTYK, SOCS7, HADHB, GINS1, EDEM1, C2orf42, GSKIP, RASSF8, ATMIN, ZMYND11, MMAB, TRIM37, WBP4, GRB10, ZDHHC18, FYRD1, MTHFD1, ZNF99, CNOT4, FBXO28, HNRNPUL1, TRPC3, WAC, ABHD17C, GNPTAB, MDM4, SLC12A7, RACGAP1, ARRDC3, MRPL17, CCDC80, ABCC12, E2F8, MRTFB, PCDH10, RAB13, ZBTB18, CCND2, SF3A1, WDR45B, CAPRIN2, KITLG, CASP10, ARPIN-AP3S2, TRIM33, CBX7, SMG1, RPLP0, TNKS, CBY1, OTUD7B, PHAF1, CREBL2, ZNF644, MYO10, TP53INP1, ZNF28, SLC38A7, MCC, LONRF1, ABCG8, ODF4, CAB39, BEND3, MFSD6, CERCAM

Column: Table_3.docx-0-ABCA2
Caption: as predicted targets of all the three miRNAs (data not shown), a list of 6**3**  List of 780 validated target genes of miR-19b-2  Click here for additional data file
Genes (776): GPAM, WASL, ZNF772, ST13, BMPR2, ADRM1, INO80, SAMD1, MED21, NCOA3, KHDC4, DDX3Y, AGPAT5, LTN1, NACC2, ACBD5, GIGYF1, GATAD2B, HNRNPA1, USP34, RNASE1, MMAB, TRPC3, SIX4, SMCR8, CREBL2, HMGA2, CEMIP2, KLF13, MPRIP, PALM2AKAP2, CD46, ZNF544, DCAF7, SEL1L, DEF8, BRD9, SACK1D, PGM2L1, MAP3K9, EVI5L, ZBED11, FN3KRP, VAMP1, SRSF7, FBLIM1, SLC25A12, TENT2, MTX3, RAF1, CAMTA1, FAT3, RHOBTB3, MBNL2, C2orf42, CENPN, TNFRSF12A, EHD1, PIWIL4, SKIL, PNRC1, EPN2, ESRRB, ALG1, LPGAT1, XYLT2, ZNF567, BPNT2, CCSER2, ARPP19, WDFY2, C11orf96, DAD1, SEMA6B, PABPC4L, CCDC80, TMEM59, GDNF, TMEM45A, ZDHHC7, ELOVL4, TMEM106B, BEND3, DICER1, BLCAP, KCTD20, MAP2K3, SH3KBP1, ZFHX4, RAP1A, TBC1D25, CAMSAP1, IMPDH1, ZFYVE9, KLF10, SLMAP, RAP2C, PTBP2, DIP2A, GRSF1, OCRL, ATXN7, RASSF1, CGN, TCF4, EOGT, PSAP, P2RY1, PPARA, CMBL, RAP1B, MCRIP2, RASA1, ZNF28, ZNF799, SGSM3, PSMG2, PIK3R3, TPGS2, CALM2, RAB2B, RASSF8, LONRF1, TRIM2, RAPGEF6, MALT1, BCL3, MRTFB, CFL2, MRPL19, SMG1, RHEBL1, MED12L, HNRNPF, TRIM33, CDK19, CEP170, ERCC4, SERINC3, ANKRD52, PCDH10, NIPA1, GDPD1, MIGA2, CGAS, HIPK3, SLC12A7, ATG14, CBX1, ITPR1, VPS4B, TMEM117, COX10, RAB18, PLEKHF2, RRAS2, WBP2, SEPHS2, CC2D1A, NOM1, BAHD1, ESD, MSMO1, ARID4B, LZIC, ZNF366, DCAF8, MTHFD1, PLAU, GET3, SOCS4, GRK3, YY1, NDRG1, ATG16L1, KITLG, POLI, BTBD10, ABHD17C, MEF2D, GINS1, CCND2, AHDC1, KIF13A, ZNF620, CPPED1, NRBF2, CUL5, DYNLL2, ANGEL2, KLF7, PRUNE2, ZNF526, ALKBH6, ARAP2, SPART, PHLDA3, SF3B3, NAPB, MOB3B, SUZ12, NUP54, UBL3, RGL1, HNRNPUL1, HARS1, EGLN3, MECP2, PAICS, ZNF134, STEAP2, UBE2D3, ARC, BAMBI, TNKS, E2F8, RPF2, KLHDC2, ABHD5, MTCL2, CCAR2, RLIM, RPS4Y1, CA13, ATPAF1, SLC6A8, ATXN7L1, ETS1, HPRT1, TMEM107, RDH11, GRB10, H4C14, TENT5A, FXR1, WNT10A, CYP19A1, EPS15, NR4A3, ARID1A, RHOB, TP53, SMARCA2, CEP350, KATNAL1, TLR2, RNF216, RACGAP1, TFB1M, REM1, GNPTAB, DEPDC1, DYNC1LI2, TP53INP1, LRIG3, DGKH, EIF4A2, ATMIN, CREBRF, ZNF711, ROR1, SPATA2, FANCF, TMEM9B, RNF41, DBN1, MFSD6, DUT, DLG5, OTUD4, ACSL4, DNMT1, ZFP14, ADGRL2, ZNF680, WDR45B, SEC61A1, MFF, MMGT1, CLIP1, KIF3A, SWT1, ZNF154, TBC1D13, CPD, ZNF721, SLC38A2, KLHL42, FKBP15, RBBP8, NF1, SPTSSA, ZER1, G3BP2, RAPGEF4, GTF2E2, NUS1, PATL1, MTMR6, MRPL17, ATP6V1B2, TGFBR2, MIGA1, GSKIP, DCC, TMBIM6, GID4, NDFIP1, SIVA1, CHEK1, MBNL1, PTP4A1, MED28, EPC1, RNF111, CAMSAP2, LMLN, MPHOSPH9, HDAC4, ATM, JARID2, MDM4, TNPO2, HNRNPR, TRIM37, RAB21, SLC37A1, USP8, PHF13, PDRG1, JAZF1, ARHGEF26, CTR9, LRP8, COQ10B, MTMR12, ZNF99, EDEM1, EDN1, RORA, CREB3L2, ZFYVE26, DAAM2, ARMC8, ZSCAN2, KPNA6, KLHL3, KMT5B, ZNF800, FAM161B, NR3C2, CACNB2, FYCO1, PRKN, DMXL2, SEMA4C, RAB34, ZCCHC14, PSG4, THOP1, TNFRSF10B, ZNF367, ATG5, DSN1, EFR3A, PPP1R15B, TNRC6A, RNF44, RCOR1, AP2B1, WNK1, ZFAND5, ARHGEF28, ADIPOR2, SLC9A1, ZMYND11, PTPN4, TRAK2, DDX6, THBS1, RIMOC1, GMEB2, BTF3L4, SFTPA1, PALLD, FRMD6, WDR1, C5orf24, AFF1, TMEM64, SRPX2, KLHL11, SCD, FAM13B, PRRG4, TGIF1, NFIA, CBX5, LDLR, ZNF384, PTCD2, GPR137B, AGO3, NDUFB2, ATXN1, TNFRSF11A, PAFAH1B2, RELCH, MREG, BCL7A, SOCS7, PPP6R2, MIER1, TNIP1, MACIR, TOM1L2, ZIC5, SLC35D1, ABHD14B, MAPRE3, GCM1, PRR14L, GTF2H5, SLC39A9, NKAPD1, MYBL2, RASSF5, HBP1, TENT5C, RAB14, RGL2, B4GALT1, ANKRD10, MAPK6, NFATC2IP, ODF4, TCN2, ZNF217, ITGA2, H4C15, WEE1, RBM38, IGF2BP1, ZMYM2, RBM25, TTC9C, GFOD1, DCP2, DMD, CD164, HIF1AN, ALAD, STAT5B, WDR33, CSNK1G1, WAC, BACE1, GAK, YTHDF1, TMTC1, PDE4D, ELOVL5, NUFIP2, SF3A1, TNFRSF1B, RRAGD, LCLAT1, HABP4, MBD4, MLEC, SNAPIN, HMGXB4, SESTD1, BMP3, MACF1, CERK, RPA2, TNFAIP3, MAP3K14, RNF145, ARPIN-AP3S2, SAMD8, ESR1, BCL2L11, DERL1, COG6, SOX4, PFN1, ALG2, UBN2, KCNJ2, PGPEP1, ADSS2, CBY1, SMAD5, OTUD1, WDR20, YTHDC1, RAPGEF2, SOCS3, AP3B1, TNFAIP6, SGK1, HMGCS1, ENPP5, ZDHHC18, TBC1D4, TSC22D3, NRBP1, MYC, WDR26, ATP6V0E1, YIPF6, PTPRG, DSTYK, SMAD4, SIRPB2, RPL30, GMFB, FOS, EIF3L, LIN9, CASP10, MYO10, DCUN1D3, USP37, ANKIB1, ZFAND1, AMMECR1L, ZNF507, SLC44A1, POGZ, SLC46A1, ARHGAP12, ZNF107, SEL1L3, CLVS2, SYBU, HHEX, SATB1, ACTB, SMOC1, WNK3, CNOT7, CD2AP, ANKRD50, SEC23B, IER3IP1, NACC1, KLHL21, RBM20, ATF2, IDNK, ZBTB7B, SLC4A7, TMOD3, PPP2R5E, CEP55, MBOAT7, TGOLN2, EIF4E2, VAMP3, UBE2A, RAB8B, OTUD7B, ARL8A, TES, ACVR1, NDEL1, HOMER1, ETV3, CALM1, CAPRIN2, VPS26C, MAPK1, ATP6V1C1, MEF2A, NICN1, MB21D2, ELL2, STX12, TXLNG, CLOCK, DDX3X, CXCR6, HIC1, RAN, SNX17, IKZF1, SOX6, MAPK14, SLC38A7, S1PR2, MCC, CNOT4, EEIG1, RASSF2, GFPT1, CYP2U1, CCNL1, PPTC7, EXOC7, BRWD3, MXD1, SNAP25, DEGS1, CERCAM, SEC63, RNF167, ABCG8, C6orf132, TMEM138, PRKACB, PKP1, CNOT6, FBXO10, VPS37A, DENND6A, TRIM59, VPS37B, CASQ1, FOXP1, MAP7, TNRC6B, FBXO8, BCL7B, KICS2, BCAS2, SDE2, ELMOD2, HNRNPU, DNAJA2, ABCC12, MOSPD2, BTG1, PPP6R1, DHX40, GRK4, SECISBP2L, NR3C1, ZBTB4, KLHL20, STX16, FYRD1, CCDC137, CCNA2, KCTD10, ZNF138, KAT2B, SLC48A1, RAB5B, MAP3K3, NCBP2, BZW1, ENPP4, SNX5, PHAF1, PXYLP1, MID1IP1, ARRDC3, SHCBP1, SPTY2D1, SOCS1, PDE4A, MYCN, ZMAT3, ARFGEF1, CLIC4, SLC27A1, ARHGAP11A, CIT, CEP43, RNF11, PURG, PIGS, GPATCH8, SON, STK4, PLXNC1, BTBD7, STK38, ARHGAP1, FBXO28, MAP3K1, MAVS, ESR2, NUTF2, SGTB, USP13, SESN3, REEP3, KLHL15, KAT2A, CBX7, MLLT10, SERBP1, MOB1B, FBXO48, CD38, SLAIN1, SBNO1, BTBD3, WBP4, AGO1, MIMS1, SLC30A7, FNDC3A, ZNF846, ZBTB18, LBR, BTN2A2, MBNL3, HIPK1, WBP1L, AP3S2, SMYD2, PSMD9, CASZ1, CREB1, CHEK2, ANKRD12, ZNF521, AFTPH, NCKAP5, QKI, PRKAA1, PTEN, FOXQ1, CCDC39, AZIN1, HADHB, ARL6IP1, FZD6, NFIB, MRPL32, CHERP, CCNT2, STXBP4, MTRR, GIT2, ZBTB47, SLC7A11, CORO1C, CAB39, SBF2, PTPRB, PGK1, PFN2, HEG1, CHD9, HECW2, ZNF417, HOXA5, FRS2, TGFB1, RAB1A, SLC9A6, ESYT1, ATG2B, BRWD1, ZNF644, XIAP, FAS, SACK1G, MBD3, MYLIP, PRICKLE2, RPLP0, TAF4, NPTN, STX6, STOX2, WNT7B, PDZD11, HOXC8, GGCX
